Source: Rummagene, which extracts columns of genes from supplementary tables. Genes are given as human symbols even where the study used another organism, and not in the table's order.

Genes (9): CXCL1 ATF2 PDK1 E2F1 CDK1 TENT5C SIRT1 TLR4 KLF9
Column: ijms-25-01506.nxml-Table_1-Molecular_Target

Paper: PMC10855630
